Paper: PMC5029581
Gene lists read by software from the paper's tables and supplementary files (Rummagene). Names were converted to human gene symbols, whatever the organism studied; row order is not kept.

Column: PRCA-10-681-s001.docx-0-Gene
Caption: Figure S1.Figure S2.Figure S3.Table S1.Table S2.Table S3.Table S4.Table S5.Table S6  Click here for additional data file
Genes (86): WNT16, CPN1, THSD4, OTUD3, THG1L, WDR47, MPHOSPH10, LDB1, C1orf162, PKDCC, ZNF408, ATP6V1A, LEKR1, TMC7, KHDRBS3, IL11RA, PSTK, ABCF2, USP1, FUBP3, ORC4, WRAP53, ZNF511, NTRK3, SUPT3H, GCC2, CCND1, CYB561D1, ANAPC1, LRP5, NPY4R, NADK2, PARP6, SIDT1, MRTFA, HDAC5, TTC39A, DNAJC28, SPDYA, TRIM66, STIL, ASXL2, GPR155, SPART, NEU4, PIK3C2B, NOTO, AMFR, PSAPL1, ESR1, IL37, SMG6, PGBD2, HIKESHI, MPP7, MTCP1, EIF2D, GPX8, IL20, KHDRBS2, VPS37B, AAAS, CHSY3, PHACTR2, OSBPL1A, INSIG2, FAM184A, ETS2, KLK11, SP7, C1orf105, MPHOSPH9, FAM3C, ERVW-1, SPTBN1, USE1, REXO4, DHTKD1, PAEP, MRPS2, AXIN1, TTR, ESPL1, LCN8, STIM2, ZMAT3

Column: PRCA-10-681-s001.docx-0-Ensemble_ID
Caption: Figure S1.Figure S2.Figure S3.Table S1.Table S2.Table S3.Table S4.Table S5.Table S6  Click here for additional data file
Genes (88): FAM184A, VPS37B, ETS2, SUPT3H, WDR47, IL37, LDB1, PHACTR2, PGBD2, LRP5, BGLAP, ORC4, CYB561D1, INSIG2, ZNF511, PIK3C2B, SMG6, NOTO, ESR1, AMFR, MPHOSPH9, NPY4R, KHDRBS2, CHSY3, NTRK3, TRIM66, OSBPL1A, TTR, CCND1, MPHOSPH10, PSTK, TMC7, NEU4, FUBP3, MRTFA, USE1, PSAPL1, ANAPC1, C1orf105, ZMAT3, HIKESHI, HDAC5, IL20, DNAJC28, FAM3C, THG1L, ASXL2, WRAP53, SIDT1, AXIN1, C1orf162, ERVW-1, ABCF2, GCC2, GPR155, TTC39A, IL11RA, THSD4, REXO4, GPX8, SP7, SPART, PAEP, SPDYA, LCN8, LEKR1, PARP6, DHTKD1, MTCP1, USP1, EIF2D, ESPL1, PKDCC, ALPL, SPTBN1, OTUD3, MPP7, STIL, AAAS, KLK11, WNT16, ZNF408, STIM2, CPN1, KHDRBS3, MRPS2, ATP6V1A, NADK2

Column: PRCA-10-681-s001.docx-1-Gene_name
Caption: Figure S1.Figure S2.Figure S3.Table S1.Table S2.Table S3.Table S4.Table S5.Table S6  Click here for additional data file
Genes (12): NOTO, GPR155, CCND1, AXIN1, KHDRBS2, AMFR, IL37, VPS37B, CPN1, PAEP, DNAJC28, LEKR1

Column: PRCA-10-681-s001.docx-3-Gene_name
Caption: Figure S1.Figure S2.Figure S3.Table S1.Table S2.Table S3.Table S4.Table S5.Table S6  Click here for additional data file
Genes (7): RAB28, CACHD1, DMKN, RPL21, AMFR, LRP1, ADGRG2

Column: PRCA-10-681-s001.docx-3-ENSGID
Caption: Figure S1.Figure S2.Figure S3.Table S1.Table S2.Table S3.Table S4.Table S5.Table S6  Click here for additional data file
Genes (9): RAB28, CACHD1, LLGL2, AMFR, RPL21, ADGRG2, LRP1, MAP1LC3A, DMKN

Column: PRCA-10-681-s001.docx-4-Gene_name
Caption: Figure S1.Figure S2.Figure S3.Table S1.Table S2.Table S3.Table S4.Table S5.Table S6  Click here for additional data file
Genes (14): ZNF665, NUTM1, TRIM6, ZNF500, BRD4, RFX6, SRSF9, RSPO1, LOX, BRICD5, AMFR, AGAP2, ARHGAP42, NXF1

Column: PRCA-10-681-s001.docx-4-ENSG_ID
Caption: Figure S1.Figure S2.Figure S3.Table S1.Table S2.Table S3.Table S4.Table S5.Table S6  Click here for additional data file
Genes (15): ARHGAP42, NEUROG1, ZNF500, NXF1, ZNF665, BRICD5, LOX, BRD4, TRIM6-TRIM34, AGAP2, NUTM1, RSPO1, AMFR, SRSF9, RFX6
